Paper: PMC11708165
Source: Rummagene, which extracts columns of genes from supplementary tables. Genes are given as human symbols even where the study used another organism, and not in the table's order.

Column: 12979_2024_497_MOESM1_ESM.docx-0-Antibody
Genes (17): CD27, CXCR3, CXCR5, IL17A, IL2, CD14, PTPRC, CCR7, MX1, CD8A, TIGIT, CD28, PECAM1, CD38, TBX21, B3GAT1, CD4
